Paper: PMC11919576
Gene lists read by software from the paper's tables and supplementary files (Rummagene). Names were converted to human gene symbols, whatever the organism studied; row order is not kept.

Column: mmc2.xlsx-Table_S4-Unnamed_7
Genes (26): FBXW4, ARHGEF38, KIAA1586, SEC14L1, GPRIN2, SLFN12, EEF1AKMT1, GALNS, ANKS1B, ENOPH1, SYTL2, DOCK8, DUOX2, ACTN3, ATP9B, EFCAB6, ZNF268, CARD14, TTC19, CYP4F12, OTOGL, MEIOB, GLB1L3, XKR3, ARL5C, TRIOBP

Column: mmc2.xlsx-Table_S6-Unnamed_11
Genes (1295): SYT6, GARRE1, VKORC1L1, MAP3K10, DAPK3, MLXIP, DHDH, SYT2, WDTC1, TCAF1, MAGED1, GSE1, ANK3, TNRC6C, MVD, TFR2, ATG7, NCKAP5, INTS1, SH3BP1, B4GALNT2, CIROZ, CYBA, GPS2, GATA4, ZBTB46, ADARB1, PCNX2, GLI2, USE1, IFT122, SPIRE2, ERCC6, B3GALNT1, QTGAL, COQ8B, PAPPA, OR4N4, DLGAP2, CDYL, ADGRG5, STK33, MYO18A, TBL1X, JAZF1, EXD3, PLA2R1, OBSCN, FBXL7, ACVR1C, RANBP10, ANKRD11, SYNE2, TRABD2B, BTNL2, MYO1B, BHMT, PLCD3, MSH5, PNPLA7, AMPD3, EIPR1, DIP2C, SCN5A, SAG, C2, HELZ2, HS1BP3, EXTL3, GRAMD1C, ITIH1, TNFRSF1B, IL7, NHSL3, ABCB9, MYH10, LRRTM4, RGMA, LCMT1, UPF3A, PFKP, COL18A1, ZNF248, MTSS2, KIZ, PEPD, XRCC4, TTLL11, ST3GAL5, MYOF, CACNA1A, MNT, SHANK3, MBP, PKP1, TST, MAEA, CUL5, PLXNB2, SULF2, TAPT1, DENND5B, ZNF354C, PLCB2, ARID1B, MYO9B, ZNF609, LRRC8B, CANT1, CBX4, GRM8, SERPING1, IMPA1, ARHGEF37, RSPH10B, PITPNM2, TOP3B, ADCY10, ECE1, GNAS, PLXNA3, TBCD, CZIB, HAS3, SLC6A1, ZFAT, ITGAX, NMRK2, ZEB2, CDH22, NT5M, KIF2A, ZC3H14, BMP7, PPP2R3B, GJA3, ACO2, DLG5, CDH3, AUTS2, R3HDM4, CFAP74, SPAG1, LAMTOR1, ARHGAP39, JAM3, FGD5, SBNO2, WDR86, MYDGF, KLHL17, FAM124A, MBD3, RNPEPL1, SLC45A4, SIPA1L3, CRX, SURF6, FHDC1, GATAD2A, ITGA1, CRTC1, CCDC7, KLHDC10, PRSS3, SPNS2, MIDEAS, EFCAB13, COMT, PAQR5, BICDL1, RERE, RERG, KANK3, GFAP, RNPS1, CDHR3, IGF2R, PAG1, FOXJ3, INPP5A, C1QTNF7, SCIN, ZNF611, NOC4L, PXN, CACNA1D, AFF2, PPP1R18, OLFML1, GNLY, CCNP, MGRN1, NCOA6, FMN1, KIF26A, LRG1, PTPRS, CFAP221, UBR4, NCEH1, TMEM184B, NLRP3, EXOSC5, ZNF407, SLC66A2, CFAP100, PDGFRL, ZNF76, ARPC4-TTLL3, PPT2, ALDH16A1, NSUN3, DAZAP1, TBL3, DBP, PLEKHA5, ELF4, GTPBP1, GPD1L, MYH11, PLXNA2, ARHGEF7, NCBP2, ASPH, USP37, EPB41L3, CLASRP, NAV1, ATP2B4, CADM3, CT47B1, PLPPR2, ANO9, HK1, KCNV1, TMEM44, ARHGAP4, KIF7, ITPR3, SORCS2, CACNG1, PCNT, SRRM2, AMOTL2, CYTH3, ITGA3, KIF2C, MAD1L1, UBE2E2, PRKCH, MYO1D, TBL1Y, MAP3K5, HERC6, ACTL6B, ZNF717, MICAL2, KCNAB2, MRPL21, IRF8, CHN2, B3GALT6, FAM47B, ZNF135, WBP1, TOX2, DDX17, AP5Z1, POU2F3, COL13A1, REXO1, KIF13B, ATP2C2, COL26A1, CCDC134, MSN, RADIL, GPC1, KCNIP3, FLII, SON, E4F1, BAZ2A, SNX14, ADGRA1, EHD4, DPY19L4, FAM151A, FBRSL1, CNTNAP2, RHBDF1, CDK11B, WDR7, CTNND2, PLIN5, MYO10, RNF222, MRPS6, EML3, IGSF10, STARD13, LRFN2, FBN3, PRDM15, HMGXB3, TLK2, TNFRSF19, ZFP3, LOXL2, ARHGAP24, PSMC3, PKIG, ABI1, AGAP3, MDFI, ATG16L1, RNF216, RIPPLY3, NRGN, CCDC33, PPL, ZNF649, DDX11, MTA1, REC8, TRIOBP, CDC123, LRP3, STK24, PDGFD, PARVB, PACRG, POLR2H, SPTBN4, INPP5D, CFAP46, CSNK1E, CFAP300, EMID1, RTN1, YJU2B, EGLN1, DEPDC5, CHRNB3, ATP6V1C2, ZWILCH, FBXO10, MAML1, WRAP73, KIAA1217, INSC, ADAMTS4, TNFRSF11A, SCRN2, KIF26B, LDLRAD3, SCN4B, FBXW9, PCBP3, MEGF8, RBM33, CAMKMT, COL23A1, TMEM255B, SHROOM1, HSPG2, MATCAP1, PAK4, NPR1, TPPP, BAHD1, CFAP53, CCDC28A, KCNG2, THAP7, CTBP1, EIF3G, YIF1A, CYB561D1, UMODL1, DMRTC2, ARPC4, LGALS4, FFAR4, PAFAH1B1, CHRNA1, SLC12A7, UPK3B, SLC12A5, CBLN3, HHAT, MIER2, MSI1, BAIAP2, WDR6, CACNA1G, DOCK10, RGR, AGBL4, ST3GAL3, SWI5, SLC45A1, MAN1C1, PPHLN1, ZNRF1, MRPS5, DLL4, PRDM16, HIVEP3, CAP2, PRKAR1B, CDK18, FRAS1, EBF3, SLCO3A1, CDH8, MYO5B, GUCA1A, GRK5, STAC, PRSS23, CNTLN, TMPRSS13, WWOX, RSPH10B2, PEDS1-UBE2V1, PSG5, SH2B1, VANGL2, CCDC88C, STAB1, ETS1, GDPD5, KLHL33, NIM1K, PEMT, ABCB1, KRTAP19-5, SLCO2A1, CFAP77, HDGFL2, PLEKHG1, TRIO, TRMT10B, TM9SF1, MAP3K13, FGF2, MYOM2, IGF1R, PKNOX1, MMP24, CLIP1, SLC51A, SLC12A9, NIBAN2, HEBP1, KBTBD11, CRTAC1, PHF21B, VASH1, PIR, TRIM17, SLC7A6OS, FOXO3B, ARHGEF10L, RYR1, ZNF865, GAS6, LHPP, FSD1, GLI1, MRAS, ADRM1, ZC3H18, DOCK8, SYNCRIP, TMEM132D, STPG2, PTDSS2, SMOC2, TCF7L2, DNAAF9, SLC26A11, PLEKHM2, ALOX12, UTP4, CDH23, PADI4, MCF2L, PCGF3, BICRA, ZNF236, MICAL3, LTBP4, AMDHD1, CACNA2D4, RHPN1, HAPSTR1, MCPH1, FLAD1, SEMA3C, AHRR, SERHL2, ELAPOR1, CDC37, POLE, TNFRSF10B, TMEM184A, TLE4, NPHP4, GTF2H3, NR3C1, AP3D1, SLC4A2, ITGA11, KLF5, RUFY3, KCNJ6, MYH6, CABCOCO1, HPCAL1, NUMB, GPS1, ARFGAP2, PROC, GTF2IRD1, RASAL3, ZNF33A, ATP4B, NOX5, INAVA, GATA3, FBXL19, NTM, HRH1, RXFP1, GNAO1, TIAM2, GPR88, ADPRHL1, CHIT1, RABL6, WSB2, DNAAF1, IL20RA, SPESP1, TRIM11, DNHD1, IGHMBP2, COL27A1, RIMBP2, MYL5, SKI, ACOT11, PRKDC, SEMA4A, ZNF474, CCL22, PDE4D, RPA1, CAMSAP3, FAM178B, SNRNP40, SNTG2, RNF13, ATAD3A, EPN1, PRR19, SPSB4, TFDP1, ZXDC, LYRM4, PRPSAP2, STX18, ARHGEF17, PRKCE, ZNF282, COL9A3, TNFRSF21, CDK17, NOTCH3, MTERF4, TAOK3, TRAPPC9, ABHD17C, KCNN3, IGFALS, SPPL2B, WDFY4, PPP1R9A, PPFIBP1, KCP, TMEM201, TCP11L2, COL6A1, NPHS1, KRT8, MOB2, TTLL10, CYP2W1, MTR, CEP78, NEU4, TSNARE1, HSD11B1L, ANXA11, LHX6, SLC7A8, FER1L5, LRP5, COL15A1, SYN3, VWA3B, LENG8, DHX40, UBE2V1, ACOXL, PIK3C2B, HINFP, ZNF777, CDC14A, PINLYP, CDKN1A, CD177, STK31, DRC12, KIAA1958, KCNK9, DACH1, PSD4, PALD1, NISCH, TNFAIP8L2-SCNM1, C19orf38, IRF9, DPY19L1, RAB11FIP3, SPTBN1, SMYD3, CENPF, ZNF507, AFF4, LRRK1, PTPA, PRRC2A, PDE3A, KIAA1549, MTFMT, CACNG4, RGS10, ARHGEF10, DYSF, GALNT9, ELL2, SCNN1A, LMTK1, NFIC, RNF135, PLAGL1, LTBP2, COLEC11, AKAP13, BGN, SPOCD1, MUS81, NAA60, NMBR, ECHDC2, ANKDD1A, OGFOD1, SCAF1, RPS6KA1, ACAD10, FADS3, CDK11A, PPM1G, B4GALNT3, ZNF16, RAB11FIP4, ICA1, AQP1, DCBLD1, CSPG4, SLC35C1, ELMO1, FSCN1, MLLT1, CNTN6, SBK3, FGF13, GFPT2, WNT9B, RBM19, ZNF816-ZNF321P, FAM20C, APBB1IP, PTP4A3, CDC25B, GALNT1, MOV10L1, PCID2, NXF3, TP53BP1, FAM47C, PITPNC1, VNN2, RRAS2, IRGQ, TDRD10, TFAP4, SLC9A3, MAP3K7CL, MDC1, PLCE1, MXI1, QRICH2, C22orf31, HMGN3, ATN1, CCM2, TMEM119, RNFT2, HIF3A, EPC2, CHST3, SMARCB1, TIMM21, PLEKHG3, PNPLA6, NHLH1, HGSNAT, C1QTNF6, C20orf203, CUX1, IL22RA1, FOSL1, CACFD1, CPZ, UBXN1, ANKRD13D, TRPM2, BLTP3A, FGFR2, CDH4, ABCA7, TSPAN18, SOX10, MGAT5, CHD6, RNF220, CSMD1, DNAJA4, IFT54, FGGY, ADAMTSL2, EDA, HDAC4, EEFSEC, MRPL47, EPOR, DNM3, FCSK, MEGF10, WDFY2, TNXB, MYO15A, FXYD5, PDE4DIP, ABHD3, RTBDN, NFATC1, PLPP3, PLXNB1, ZNF331, GSDMB, SNAP47, SLC3A2, ZC3HAV1L, NKD2, CAVIN1, CEP44, RTN4RL1, TRPM4, TNN, PTPRU, AKAP7, CACNA1S, ADAM8, PDE8A, MAGEC3, SPEN, CMYA5, NLRP1, VARS1, CDK2AP1, SH2D3C, HIC2, SHC2, IQSEC3, ASIC3, MAPKAP1, MVB12B, LRRC28, CHMP1A, IL16, TBC1D22A, PLEKHH1, PPP1R12A, COL9A2, CPNE5, CA4, VIPR1, LPCAT1, CACNA1B, LIFR, AKR1C3, TPST2, HOMER3, SLC9A8, GIT2, PCED1B, CUL4A, ABCA9, FOXP3, CORO7, PEAR1, GPR162, USP21, DALRD3, ATXN10, AMD1, TDP1, RHOBTB1, NAV2, PHOX2A, REEP6, NR2C2, PLA2G4E, PXYLP1, FOXO4, QSOX2, PDK2, TOLLIP, ZNF354A, UIMC1, AMPD2, ITGB3, SCUBE1, HYAL1, AGAP1, EPSTI1, CNIH3, MORN2, MAPT, HMOX2, TMEM109, SFPQ, SLC29A1, PRDM2, LUC7L, RRM2, RANBP3, SHTN1, ZNF705D, SLC5A10, LMNB2, MYO15B, FHOD3, VWA5B2, NTN1, ATAD3B, MVK, SRRT, CES1, MBD2, EVPL, TSKS, SPECC1L, TULP3, CAMTA1, APPBP2, SMARCA4, MAPK11, KDM4B, ALK, ABTB3, FUBP3, HTR3C, PCYT1A, NKD1, JAK3, DPF2, ZAR1L, LRRC47, SLC22A8, ALPK3, AZGP1, FAM186B, TBC1D16, GTF3A, GSG1, ASAP2, FES, B4GALT6, AP1S1, CHST11, PEX14, NTRK2, MTCL2, CTDSPL2, BOC, HCN2, EHMT2, RGS22, SEC14L4, ATP11A, GPR83, APOBEC3A_B, MFHAS1, SUN1, ACYP1, EHBP1, DUSP3, MAPK4, PLEC, CATSPERB, SEC16A, CEMIP, DTWD2, MCU, NLRC5, IGSF21, SAMD14, ANKRD9, DENND5A, RNF223, RAI1, DHRS3, ADAP1, FKBP9, ME3, NCLN, DENND6A, RD3, PTPN5, ARB2A, RFXANK, ENOX1, SLC43A2, PTPRF, SFXN2, SCNM1, KMT2C, SIDT1, CACNA2D2, RNF4, CUEDC1, IGF2BP3, NR5A1, DOP1B, CFAP90, NYNRIN, BMP8B, STARD3, NBPF9, IP6K2, KCNH2, DAB1, TGM1, FBLN2, RET, CSF1R, MACROD1, PRKG1, TMEM163, EHMT1, MATN2, CA10, MCMDC2, ABHD2, DOHH, FCHO2, MYT1L, ANO1, CRACR2B, TENM2, PRELID3B, EPB41, GAREM1, EPHA6, SLC13A3, SLX9, PKN3, CEP72, CORO7-PAM16, PKN1, COX17, LOC728392, SGSM1, FNDC3B, PRRC2B, TSPEAR, ZBTB4, RBBP9, TPM1, ACOT7, CYFIP1, ADARB2, PPP1R37, IL34, CAPN8, CLTCL1, DYNC2I1, GRIN1, RIPK1, BCORL1, KCNJ14, EGFLAM, MAL, SDK2, HIRA, NRG2, SEC14L5, GMPR2, GALNS, PNPLA8, GNG7, GRIK4, ZNF268, MYO18B, STOX2, RPTOR, BIK, NIN, SLC2A11, LDLRAP1, IGBP1, USP40, BCAS1, MSMO1, ADCY1, WRAP53, MEIS3, WDR11, EDEM2, DENND2B, GCK, KCNE1, FAM193B, CEP89, NGEF, EPS8L3, LRRC49, NRAP, ABR, PGBD3, SCARB1, SART3, PPP6R3, MLLT3, LDHA, FOXR1, CRK, TM6SF1, ZDHHC11, LRTOMT, KIF16B, MYBBP1A, NCAPD2, ZWINT, OSBP2, PFKL, RAE1, ANKRD36B, VWCE, CA5A, BRD1, CADPS2, MMP15, SLC6A18, PTPRN2, CTAGE8, KCNQ1, PRKAG2, PPIL2, OPRL1, LONRF2, ZNF75A, BCL3, ZNF707, COL6A2, SIN3B, EIF3A, IL32, GRB10, RGS17, PSG4, FRMD4A, CDIN1, SYNJ2, PRR15, PDE6B, C22orf39, ENTPD6, LRRC27, ANXA6, RPH3AL, ERGIC3, ACIN1, PILRA, MMEL1, MARK3, SYT7, TAFA5, IGLL1, SLC37A1, COL4A2, CSGALNACT1, PHYHD1, GDAP1L1, LRRFIP2, THBS2, RBCK1, DOT1L, TNNI3, TRARG1, GPATCH1, FAM110A, TNNC2, MUC20, TNK2, ARHGAP33, TDRD12, KCNK6, GCKR, UXS1, ZP1, CNDP2, FAM50A, TSPYL2, PACS2, LRIG1, PPARG, AFF3, ABCA13, UNKL, JPH3, CCNY, C8orf74, WRN, SH3D19, ACADS, THOP1, SYNGAP1, PRM2, ADAM17, TFCP2L1, RGS3, ZNF160, PAXIP1, ME1, TRIM26, MED15, TTC12, ARHGEF12, DCDC2B, ANKH, ZFPM1, UFL1, ENDOV, DIP2A, BARX2, CDC50B, FLYWCH1, MX2, RGS12, CMIP, ZNF276, OGDH, ZC3H7B, CTDP1, CHST15, TBC1D9, STK32C, STK11, SORBS3, FOXP1, WWP2, BTBD2, CD163L1, NSUN4, TMEM125, PNLDC1, PPP1R1B, MOCS1, SLC15A3, PTH2R, TCF3, DNAH9, HHATL, ERICH6B, CLMN, LOC728743, TMEM132B, HEYL, MAN2A2, SACK1G, KIRREL1, FGFR3, CHCHD6, ARNT2, NPAS2, INTS3, NRXN3, IL4R, MAP2K5, MTA3, IQSEC1, PTPRK, UNC13A, FHAD1, NCOR2, KCNIP4, ERGIC1, TEAD4, MATCAP2, DYNLRB1, BRSK2, ATP9B, HDAC9, SLC25A42, RARB, SMPD3, PDCD6, PINX1, FGFRL1, STK10, PCED1A, XRCC1, CCDC154, PDIA5, PRR12, DPYS, LAMC3, TBKBP1, SLC41A3, CACNA1H, MROH1, RORA, ECSIT, ZNF510, ASPG, MUC4, GPR176, FANCA, PIEZO1, PABPN1L, FBN2, ANK1, OR10H2, SLC12A8, COL22A1, WIPF3, CARD10, MCC, CASC3, B4GALNT4, UNG, YTHDC1, RCOR2, RRBP1, LRRC75A, FN3K, HEG1, DAPK1, NF1, FGR, CTNNA3, CNN2, PRKCZ, TAMM41, SLMAP, MEGF6, NALCN, ACAD8, ELMO2, NEIL1, WNT9A, SERPINA4, ACSF3, DBNL, MYBPC2, ZNF618, HIBCH

Column: mmc2.xlsx-Table_S7-Unnamed_5
Genes (25): SLC9A3, ACIN1, RET, BICDL1, FBXW9, ENDOV, ELAPOR1, CORO2B, DYNLRB1, SFXN2, GTF3C3, MSMO1, SIDT1, PNPLA8, NKD2, LENG8, ATAD3A, RADIL, GPC1, IGBP1, ITGA3, MAL, EXOSC5, OXA1L, ATXN2L
